Source: Rummagene, which extracts columns of genes from supplementary tables. Genes are given as human symbols even where the study used another organism, and not in the table's order.

Genes (11): CCR2, CD14, CD24, CD36, CD86, CSF1R, CX3CR1, FCGR1A, ITGAE, MRC1, SIGLEC1
Column: JIR2018-5160794.nxml--Marker
Caption: populations in the steady-state lung, including IM (Figure 1). These markers are compiled in **Table 1**  Expression of the indicated surface markers between alveolar macrophages (AM), interstitial macrophages (IM), CD11b+ and CD103+ conventional dendritic cells (cDCs), and Ly6C+ and Ly6C− monocytes (Mo) in the mouse lung at steady stateCCR2CD103CD115CD11bCD11cCD14CD169CD206CD24CD36CD64CD86CX3CR1F4/80Ly6CLyve-1MertkMHC-IISiglecFZbtb46

Paper: PMC5952507
